Gene lists read by software from the paper's tables and supplementary files (Rummagene). Names were converted to human gene symbols, whatever the organism studied; row order is not kept.

Genes (7): RDH8 RDH12 RDH5 RDH11 ABCA4 LRAT RPE65
Column: biomolecules-15-01676.nxml-Table_1-Enzyme_Transporter

Paper: PMC12730248
